Paper: PMC12719838
Source: Rummagene, which extracts columns of genes from supplementary tables. Genes are given as human symbols even where the study used another organism, and not in the table's order.

Column: EHF2-12-4513.nxml-Table_2-DMG
Genes (6): CKAP4, CPT1A, EIF2S2, RAB11FIP1, SPTB, SYT6

Column: EHF2-12-4513-s001.docx-0-Gene
Genes (61): ASAP2, ASPM, ATP6V1E1, CBX7, CCDC8, CKAP4, COPS5, COX17, CPT1A, CUL3, CUL7, DAPK1, DCAF1, DOCK5, DOCK9, DUSP1, ECHS1, EIF2S2, ELAVL1, ERG, FBN3, FGFR3, FOSL2, GCDH, GOT1, GP1BB, GSTM4, H4C5, HELZ, INA, ING5, IRAK3, KCND3, MARK2, MECOM, MED17, MEF2C, MOV10, MRFAP1, MYC, NNT, NR2F6, NUFIP2, NXF1, PASK, PAX5, PLEC, RAB11FIP1, RAI1, SIRT7, SMTN, SPTB, SRSF5, STK4, SYT6, THRB, TNFRSF11A, VPS4B, XPO7, YWHAZ, ZC3H18
